Paper: PMC5423972
Gene lists read by software from the paper's tables and supplementary files (Rummagene). Names were converted to human gene symbols, whatever the organism studied; row order is not kept.

Column: fnins-11-00263.nxml--Human_ortholog
Caption: extensive survey of genes involved in the electron transport chain (see next section; Table **2**)  Mitochondrial electron transport chain genes testedNDUFS2NDUFS7NDUFB4SDHCSDHACOQ7RTN4IP1UQCRFS1UQCRC2ATP5L
Genes (10): UQCRC2, NDUFB4, RTN4IP1, ATP5MG, NDUFS7, SDHA, COQ7, SDHC, UQCRFS1, NDUFS2
